Paper: PMC4779544
Gene lists read by software from the paper's tables and supplementary files (Rummagene). Names were converted to human gene symbols, whatever the organism studied; row order is not kept.

Column: JIR2016-8249015.nxml--Toll-like_receptor_TLR
Caption: been well documented [17, 42–45]. A review of these studies can be found in **Table 1**  Role of TLR in cardiovascular biologyTLR2HSP60aTLR3Double stranded RNATLR4mmLDLbEDAcLPSHSP60TLR5TLR7
Genes (8): EDA HSPD1 IRF6 TLR2 TLR3 TLR4 TLR5 TLR7
